Paper: PMC6297892
Source: Rummagene, which extracts columns of genes from supplementary tables. Genes are given as human symbols even where the study used another organism, and not in the table's order.

Column: main.nxml--Genes
Caption: and the primers used for real time PCR in this study were listed in **Table 1**  List of primers and genes information used in this studyACT1CRD1PSD1ACO1SOD1SOD2INO2INO4CHO2YAP1KGD1
Genes (8): ACO1, EBP, OGDH, PSD, SOD1, SOD2, TRAF3IP2, YAP1
